Paper: PMC12814084
Source: Rummagene, which extracts columns of genes from supplementary tables. Genes are given as human symbols even where the study used another organism, and not in the table's order.

Column: main.nxml-Table_1-Target
Genes (9): EGFR ERBB2 MUC1 CD44 CD274 PROM1 ERBB3 FOLH1 PTK7
